Paper: PMC10628364
Source: Rummagene, which extracts columns of genes from supplementary tables. Genes are given as human symbols even where the study used another organism, and not in the table's order.

Column: wellcomeopenres-6-21527.nxml--Cerebellum
Caption: Under grouped analysis ( **Table 9**)  Normfinder output for the full murine dataset or specified subgroups.Genes are ranked from highest scoring (lowest stability value) to lowest scoring. Grouped analysis also suggests the best pair of genes for normalisation. (Bold: stability <0.25)RPL13A GAPDHRPL13AGAPDHUBCCYC1MON2ZFP91SDHAB2MACTBHPRT118S
Genes (5): MON2 B2M SDHA HPRT1 ACTB
